Paper: PMC5291834
Gene lists read by software from the paper's tables and supplementary files (Rummagene). Names were converted to human gene symbols, whatever the organism studied; row order is not kept.

Column: emm2016120a.nxml--Gene_symbol; emm2016120x10.docx-1-Gene_Symbol
Caption: with a median correlation coefficient of 0.5 (range, 0.1–0.83) and 0.42 (range, 0.12–0.77), respectively (**Table 1**)  Genes with significant copy number changes and the number of their correlated genesCCNE1CDKN2BCDKN2AMUC1MYCCCND1E2F3CREBBPERBB2TP53MDM2CEBPARB1TRIO
Genes (14): CCND1, CCNE1, CDKN2A, CDKN2B, CEBPA, CREBBP, E2F3, ERBB2, MDM2, MUC1, MYC, RB1, TP53, TRIO
